Paper: PMC9937660
Gene lists read by software from the paper's tables and supplementary files (Rummagene). Names were converted to human gene symbols, whatever the organism studied; row order is not kept.

Column: elife-79946-fig1-data1.xlsx-BALF_HCvsS-geneID; elife-79946-fig1-data1.xlsx-BALF_glm_mixed_pid-geneID; elife-79946-supp1.xlsx-BALF_HCvsS-geneID; elife-79946-supp1.xlsx-BALF_glm_mixed_pid-geneID
Caption: Raw measurements, mean, standard error, and student t-test values were used to create the display items in Figure 1
Genes (1286): A4GALT AAK1 AAMDC ABCA5 ABCC1 ABHD14A ABI2 ABLIM1 ABRACL ACADM ACADVL ACAT1 ACTB ACTG1 ACTN4 ACYP1 ADAM9 ADAR ADGRF1 ADH7 ADIRF ADM ADRB2 AFF4 AGR3 AGRN AHNAK2 AHR AHSA1 AK7 AK8 AK9 AKAP13 AKAP14 AKAP9 AKIRIN2 AKR1C2 AKR7A2 ALDH1A1 ALDH1A3 ALDH1L1 ALDH3B1 ALDOA ALOX15 ALS2CL AMD1 AMOTL2 ANG ANKLE2 ANKRD36C ANKRD66 ANKUB1 ANXA1 ANXA3 APOBEC3A APOC1 APOL1 APOL6 APP AQP5 ARAP2 AREG ARF1 ARF5 ARF6 ARFGEF3 ARHGAP18 ARHGDIA ARHGEF3 ARHGEF5 ARID5B ARIH2 ARL3 ARL5B ARL8B ARMC3 ARPC1A ARPC2 ARPC5 ARRDC2 ASL ASPH ASS1 ATF3 ATF4 ATF7IP2 ATP2A2 ATP5F1A ATP5IF1 ATP5MJ ATP5MK ATP5PO ATP6AP2 ATP6V0C ATRAID ATXN2L AUP1 AZIN1 B4GALT5 B9D1 B9D2 BACC1 BAG1 BAG3 BAIAP3 BANF1 BASP1 BCAS1 BCL10 BCL3 BCL9L BCO2 BHLHE40 BIRC3 BLOC1S1 BMAL2 BRD2 BSCL2 BST2 BTG1 BTG3 BUD23 BZW1 C11orf16 C11orf97 C12orf75 C14orf132 C16orf89 C19orf33 C1orf116 C1orf87 C20orf96 C21orf58 C22orf15 C2orf81 C3orf52 C5orf15 C6 C6orf118 C7orf57 CABCOCO1 CACNG6 CALM2 CAP1 CAPG CAPN2 CAPS CAPS2 CAPSL CARD16 CAST CAT CATIP CATSPERD CAV2 CBY1 CC2D2A CCDC146 CCDC17 CCDC170 CCDC181 CCDC187 CCDC33 CCDC6 CCDC74A CCDC74B CCDC78 CCL15 CCL2 CCN1 CCNDBP1 CCNI CCNL1 CCP110 CCT7 CD151 CD164 CD164L2 CD44 CD55 CD59 CD63 CD68 CD82 CD99 CDC16 CDC37 CDHR3 CDHR4 CDK16 CDKN1A CDS1 CEACAM1 CEACAM5 CEACAM6 CEMIP2 CENPM CEP126 CERS4 CES1 CES4A CETN2 CETN3 CFAP107 CFAP119 CFAP126 CFAP144 CFAP157 CFAP20 CFAP206 CFAP210 CFAP221 CFAP251 CFAP263 CFAP276 CFAP298 CFAP299 CFAP300 CFAP410 CFAP43 CFAP44 CFAP45 CFAP52 CFAP53 CFAP57 CFAP65 CFAP70 CFAP73 CFAP74 CFAP77 CFAP90 CFAP91 CFAP95 CFL1 CFL2 CHCHD6 CHD2 CHL1 CHMP2A CHMP4B CHST6 CHST9 CIB1 CIBAR2 CIMAP1B CIMAP3 CIMIP1 CIMIP2B CIRBP CKAP4 CKB CLDN1 CLDN23 CLDN4 CLDN8 CLDND1 CLEC2B CLIC6 CLIP4 CLTA CLTB CLU CLXN CMC2 CMPK2 CMTM4 CMTM7 CNBP CNN2 CNP CNPY2 CNTD1 COA3 COMMD3 COMTD1 COPE COPRS COPS6 CORO1C COTL1 COX16 COXFA4 COXFA4L3 CP CRB3 CRIP1 CROCC CRYBG1 CSNK2B CSRNP1 CSRP1 CST6 CSTA CTSB CTSH CTSS CTXN1 CUTA CXCL16 CXCL8 CYB5A CYP4B1 CYP4X1 CYRIB DAD1 DALRD3 DAPK3 DAW1 DBI DBNDD2 DCDC1 DCDC2B DCTN3 DCXR DDIT3 DDX17 DDX21 DDX60 DDX60L DEGS2 DENND6B DHRS7B DIAPH1 DLEC1 DMAC1 DMKN DNAAF1 DNAAF3 DNAAF4 DNAAF6 DNAH12 DNAH2 DNAH5 DNAH6 DNAH7 DNAH9 DNAI1 DNAI2 DNAI4 DNAJB1 DNAJB13 DNAL1 DNPH1 DPCD DPM1 DPY30 DRAM2 DRAP1 DRC10 DRC11 DRC12 DRC2 DRC3 DRC8 DRC9 DSG2 DSTN DTHD1 DTX3L DUSP5 DYDC2 DYNC2H1 DYNC2I2 DYNC2LI1 DYNLL1 DYNLRB1 DYNLRB2 DYNLT1 DYNLT2B DYNLT4 DYNLT5 DZIP3 ECI2 ECRG4 EEF1D EFCAB10 EFHB EFHC1 EFHC2 EHD4 EHF EID1 EIF2AK2 EIF2S2 EIF3E ELL2 EMC2 EMG1 EMP1 EMP3 ENAH ENDOG ENKUR ENO1 EPCAM EPHA2 EPHX1 EPPIN EPS8L1 EPS8L2 EPSTI1 ERGIC3 ERICH3 ERICH5 ERRFI1 ESD ETFB ETS2 ETV6 ETV7 F2RL1 F3 FABP5 FABP6 FAIM FAM174A FAM216B FAM227A FAM229B FAM3C FAM47E FAM81B FANK1 FBXO15 FCGRT FDXR FGF14 FGFBP1 FGGY FHAD1 FHL2 FIS1 FKBP2 FLII FLNA FNBP4 FOLR1 FOSB FOSL1 FOXJ1 FSD1L FUT3 FUZ FXYD1 FXYD3 FXYD5 FYB2 GABARAP GABARAPL1 GABARAPL2 GABRP GADD45A GADD45B GADD45GIP1 GALNT5 GAPDH GAS2L2 GBP1 GBP2 GBP3 GCNT3 GDF15 GET1 GJB3 GLRX GLTP GLUD1 GNB2 GNG10 GNG5 GON7 GPCPD1 GPI GPR162 GPR87 GPRC5A GPX2 GRAMD2B GRB2 GRINA GSR GSTA1 GSTA2 GTF2H5 GTPBP2 H2AC19 H2AC6 H2AX H2BC12 H3-3A HAGH HAGHL HBB HDAC9 HELZ2 HERC5 HERC6 HES4 HEXIM1 HGS HIF1A HIPK1 HLA-DPA1 HLA-DRA HLA-DRB5 HLA-E HM13 HMGA1 HMGN3 HMOX1 HNRNPL HOATZ HP1BP3 HSD17B13 HSH2D HSP90AA1 HSPBP1 HSPH1 HYDIN HYPK IDO1 IER2 IER3 IER5 IFI16 IFI27 IFI30 IFI35 IFI44 IFI44L IFI6 IFIH1 IFIT1 IFIT2 IFIT3 IFIT5 IFITM1 IFITM2 IFITM3 IFRD1 IFT172 IFT22 IFT25 IFT27 IFT38 IFT43 IFT54 IFT57 IFT81 IFT88 IFTAP IGFBP2 IGFBP3 IGFBP5 IGFBP7 IK IL18 IL1RN IL20RA IL32 INF2 INPP1 IRF1 IRF7 IRF9 IRX3 ISG15 ISG20 ITGA6 ITGB1 ITGB8 ITPKC ITPR3 ITPRID2 JMJD1C JOSD1 JPT1 JUN JUNB JUND JUP KCNRG KCTD12 KIAA1217 KIF19 KIF21A KIF3A KIF9 KLF3 KLF4 KLF5 KLF6 KLHDC7B KLHDC9 KLK10 KNDC1 KPNB1 KRT13 KRT15 KRT17 KRT19 KRT23 KRT4 KRT6A KRT7 KRT80 LAD1 LAMB3 LAMP3 LAMTOR2 LAMTOR4 LAMTOR5 LAP3 LAPTM4A LDHA LDHB LDLR LDLRAD1 LGALS7 LGALS9 LMNA LMO7 LMTK3 LPAR3 LPCAT4 LRRC10B LRRC23 LRRC34 LRRC46 LRRC61 LRRC71 LRRC8A LRRFIP2 LRRIQ1 LRTOMT LRWD1 LSR LURAP1L LXN LY6E LYN LZTFL1 MACC1 MAFB MAFF MAFK MAGED2 MAL2 MALL MAP1A MAP1B MAP1LC3B MAP3K8 MAP6 MAP7D1 MAP9 MAPK10 MAPK15 MAPK6 MAPK8IP3 MARCHF5 MARCHF6 MARCKS MARCKSL1 MAT2A MB MCL1 MCU MCUB MDH1B MDK MED15 MET METRN METRNL MGAT1 MGAT4B MGMT MGST2 MGST3 MICOS10 MICOS13 MIDN MIER1 MIF MISP MKNK2 MLF1 MNS1 MORF4L1 MORF4L2 MORN2 MORN3 MORN5 MPC2 MPRIP MRLN MRPL12 MRPL40 MRPL55 MRPS24 MRPS31 MS4A8 MSI2 MSLN MSMB MT-ATP8 MT-ND2 MT-ND4L MT-ND5 MT-ND6 MT1X MT2A MTG1 MTHFD2 MTLN MTURN MTUS1 MUC15 MUC16 MUC20 MUC4 MX1 MX2 MXD1 MYADM MYC MYCBP MYCBPAP MYD88 MYH9 MYO5B MYOF MZT2B N4BP1 N4BP2L2 NAA38 NAA50 NABP1 NAMPT NAP1L1 NAPA NBEA NCOA7 NDUFA1 NDUFA11 NDUFA13 NDUFA2 NDUFA7 NDUFAB1 NDUFAF3 NDUFAF8 NDUFB1 NDUFB10 NDUFB7 NDUFB8 NDUFC2 NDUFS6 NECTIN2 NEDD8 NEK10 NEK5 NELFE NFIA NFKB2 NFKBIA NFKBIZ NGRN NHLRC4 NIBAN2 NLRC5 NLRP1 NME2 NME5 NME7 NMI NMT1 NOP10 NOP53 NPEPPS NPHP1 NQO1 NSMCE1 NT5C2 NTS NUB1 NUCB2 NUDC NWD1 OAS1 OAS2 OAS3 OASL OCEL1 ODAD1 ODAD2 ODAD3 ODAD4 ODF2L OMG OPTN ORMDL2 OSBPL6 OSCP1 OSER1 OVCA2 OXSR1 OXTR P4HA2 P4HTM PABPC1 PABPC4 PACRG PALMD PAM16 PARK7 PARP10 PARP12 PARP14 PARP9 PARVA PAX9 PCBP1 PDIA4 PDLIM2 PDLIM4 PDLIM5 PDP1 PEA15 PEBP1 PFDN5 PFN2 PGAM1 PGD PGRMC1 PHACTR4 PHF11 PHLDA1 PHLDA2 PHLDA3 PHPT1 PIERCE1 PIGR PIGX PIH1D2 PIM1 PIP PITPNB PKIG PKP3 PLAAT2 PLAAT3 PLAC8 PLAU PLAUR PLEC PLEKHB1 PLEKHS1 PLK2 PLP2 PLPP2 PLPPR3 PLS3 PLSCR1 PMAIP1 PML PNKD PNPLA2 PNPT1 PNRC2 POF1B POLD4 POLR1D POLR2A POLR2I POU2AF1 PPA1 PPIA PPIL6 PPL PPM1K PPOX PPP1R14B PPP1R14C PPP1R15A PPP1R42 PPP2R2A PRDX5 PRDX6 PRKAR1A PROM1 PROS1 PRR15 PRR29 PRRC2C PRSS22 PRSS23 PRSS8 PRUNE2 PSEN1 PSENEN PSMA1 PSMA2 PSMA4 PSMA6 PSMB1 PSMB10 PSMB5 PSMB7 PSME2 PTAFR PTPRF PTPRK PTPRN2 R3HDM4 RAB10 RAB11FIP1 RAB1B RAB24 RAB36 RAB5IF RAB8A RABAC1 RABL2A RABL2B RALA RAMP1 RANGAP1 RAP2B RBBP6 RBCK1 RBFOX2 RBIS RBMS1 RBMS2 RBX1 RC3H1 RCC1 RCC2 RDH10 REEP3 RELA RELB RESF1 RFX3 RGS22 RHEB RHOA RHOD RIBC1 RIGI RIIAD1 RIOK3 RIPOR2 RNASE1 RNASEK RND3 RNF10 RNF145 RNF19B RNF213 ROPN1L RP1 RPA3 RPL10A RPL13A RPL17 RPL21 RPL22L1 RPL23 RPL27 RPL27A RPL3 RPL30 RPL31 RPL36A RPL37 RPL7 RPL9 RPLP0 RPP21 RPS10 RPS11 RPS12 RPS17 RPS20 RPS21 RPS26 RPS3A RPS4X RPS4Y1 RPS6 RRAD RSAD2 RSPH1 RSPH14 RSPH4A RSPH9 RUVBL1 RUVBL2 S100A10 S100A14 S100A16 S100A2 S100A8 S100A9 SAMD9 SAMD9L SANBR SARAF SAT1 SAXO2 SAXO4 SBDS SCAND1 SCCPDH SCEL SCGB1A1 SCGB2A1 SCGB3A1 SCP2 SCPEP1 SDC1 SDCBP2 SDHC SEC14L3 SEC62 SERINC2 SERPINB1 SERPINB2 SERPINB3 SERPINB5 SERPINB6 SERPINF1 SERPING1 SERTAD1 SF3A2 SF3B5 SFN SGK1 SH2D4A SH3BGRL3 SH3GL1 SHFL SHISA5 SHROOM3 SIVA1 SKIC8 SKP1 SLC12A7 SLC22A4 SLC25A25 SLC27A2 SLC2A1 SLC2A10 SLC35A3 SLC38A1 SLC38A2 SLC3A2 SLC44A4 SLC4A11 SLC6A14 SLC7A2 SLFN5 SLK SMAD3 SMAP1 SMCHD1 SMDT1 SMG1 SMIM14 SMIM19 SMIM22 SMYD2 SNRPN SNTN SNX6 SNX9 SOCS1 SOCS3 SOD1 SOD2 SORBS2 SOX4 SP100 SP110 SP140L SPA17 SPACA9 SPAG16 SPAG17 SPAG6 SPAG7 SPAG8 SPAG9 SPATA18 SPATA33 SPATS2L SPCS1 SPCS3 SPEF1 SPEF2 SPHK1 SPINT1 SPMIP6 SPNS2 SQLE SQSTM1 SRGN SRI SRPK1 SRPX2 SRSF5 SSB SSBP4 ST14 STAT1 STAT2 STAT6 STEAP4 STING1 STK17A STK17B STK33 STK38 STMND1 STOML3 STOX1 STX3 SYAP1 SYNGR2 TACC1 TACSTD2 TAF1D TAOK1 TAP1 TAP2 TAPBP TARS1 TAX1BP1 TBCA TCEA1 TCIRG1 TCTN1 TEKT1 TEKT2 TEKT4 TENT5A TES TEX26 TFF3 THOC3 THRB TICAM1 TIPE1 TJP1 TKT TM4SF1 TMBIM1 TMBIM4 TMC4 TMC5 TMED10 TMEM107 TMEM123 TMEM165 TMEM190 TMEM231 TMEM232 TMEM59 TMEM67 TMEM98 TMOD3 TMPRSS4 TMSB10 TMSB4X TMT1A TNFAIP3 TNFRSF10B TNFRSF12A TNFRSF21 TNFSF10 TNFSF13B TNIP1 TOGARAM2 TOMM5 TOMM7 TOP1 TOR1B TPI1 TPM3 TPM4 TPPP3 TRA2B TRAFD1 TRAPPC2L TRAPPC5 TRIB1 TRIM21 TRIM22 TRIM25 TRIM29 TRIM38 TRIM69 TRIP13 TRIP6 TRMT9B TSPAN1 TSPAN13 TSPAN14 TSPAN19 TSPAN3 TSPAN6 TSTD1 TTC21A TTLL10 TUBA1A TUBA1B TUBA1C TUBA4B TUBB4B TUBGCP2 TUFM TUSC3 TVP23B TXN TXNDC17 TXNRD1 TYMP UBAC1 UBAP1 UBB UBE2L6 UBE2V1 UBXN10 UCP2 UFC1 UNC119B UPK1B UPP1 USP15 USP18 UXT VAMP8 VAPA VASP VCF2 VCL VDAC2 VPS28 VPS35 VPS37B VSIR VSTM2L VWA3B WARS1 WASHC1 WASL WBP1 WDR13 WDR38 WDR54 WDR93 XAF1 XBP1 XRN1 YARS1 YBX1 YWHAB YWHAE YWHAG YWHAZ ZBBX ZBTB43 ZC2HC1A ZC3HAV1 ZDHHC7 ZFP36 ZFP36L2 ZKSCAN1 ZMYND10 ZNF185 ZNF273 ZNF688 ZNFX1 ZYX
